Paper: PMC7781846
Gene lists read by software from the paper's tables and supplementary files (Rummagene). Names were converted to human gene symbols, whatever the organism studied; row order is not kept.

Column: KONI_A_1859732_SM9160.docx-0-ALOX15
Caption: Supplemental Material  Click here for additional data file
Genes (50): RNASE2, ST3GAL6, DEPDC5, ADGRE1, IL18RAP, TREML2, BCL2A1, PADI4, PDE6C, BPI, GPR183, DAPK2, MGAM, RRP12, ADGRE2, GIPR, RGS13, PLEKHG3, IL5RA, SAMSN1, ZNF222, NCF2, ADGRG3, CLC, C5AR2, RGS1, MAK, IL18R1, FFAR2, MXD1, TRPM6, PKD2L2, IRAG2, BANK1, MS4A3, P2RY14, GPR65, C3AR1, EPN2, P2RY10, REPS2, SMPDL3B, SMPD3, P2RY2, ADGRE3, IL33R, CD244, DACH1, P2RY13, DPEP2
